Paper: PMC9986671 (part 49 of 57)
Source: Rummagene, which extracts columns of genes from supplementary tables. Genes are given as human symbols even where the study used another organism, and not in the table's order.

Column: 41598_2023_30892_MOESM3_ESM.xlsx-GSE48350-Unnamed_1143
Caption: infection (Fig. 1a and Supplementary 1). Pathway Analysis of upregulated genes showed AGE-RAGE and p5**3**  Supplementary Information 3
Genes (10): ABCD4 CAMLG CLK4 DNAJC27 LLPH MPC2 NARS1 OPA1 TAF11 TOP3A

Column: 41598_2023_30892_MOESM3_ESM.xlsx-GSE48350-Unnamed_1144
Caption: infection (Fig. 1a and Supplementary 1). Pathway Analysis of upregulated genes showed AGE-RAGE and p5**3**  Supplementary Information 3
Genes (8): ANKHD1 CBFA2T2 GEN1 NVL OPA3 PDAP1 PRMT1 YARS1

Column: 41598_2023_30892_MOESM3_ESM.xlsx-GSE48350-Unnamed_1145
Caption: infection (Fig. 1a and Supplementary 1). Pathway Analysis of upregulated genes showed AGE-RAGE and p5**3**  Supplementary Information 3
Genes (10): ALDH5A1 CLK1 ELAC2 ELAVL1 MAPK14 OTX1 PAPOLA POU3F1 UBE2B UCHL5

Column: 41598_2023_30892_MOESM3_ESM.xlsx-GSE48350-Unnamed_1146
Caption: infection (Fig. 1a and Supplementary 1). Pathway Analysis of upregulated genes showed AGE-RAGE and p5**3**  Supplementary Information 3
Genes (10): APPBP2 HNRNPH1 MYH10 POU3F2 RAD51C TENT2 TMEM101 TXNL4A U2SURP UBE2A

Column: 41598_2023_30892_MOESM3_ESM.xlsx-GSE48350-Unnamed_1147
Caption: infection (Fig. 1a and Supplementary 1). Pathway Analysis of upregulated genes showed AGE-RAGE and p5**3**  Supplementary Information 3
Genes (10): ABRAXAS2 COX6B1 DTWD1 HMGN2 HNRNPH3 PDZD7 RPUSD2 SPATA2L TJAP1 ZFP91

Column: 41598_2023_30892_MOESM3_ESM.xlsx-GSE48350-Unnamed_1148
Caption: infection (Fig. 1a and Supplementary 1). Pathway Analysis of upregulated genes showed AGE-RAGE and p5**3**  Supplementary Information 3
Genes (10): ANKRD13A DUSP28 IRGQ MANBAL SENP5 SMAD2 STRAP TAB3 TMEM256 ZNF3

Column: 41598_2023_30892_MOESM3_ESM.xlsx-GSE48350-Unnamed_1149
Caption: infection (Fig. 1a and Supplementary 1). Pathway Analysis of upregulated genes showed AGE-RAGE and p5**3**  Supplementary Information 3
Genes (10): AMN1 DNAJC19 PNKD POLL RANGAP1 SLC39A3 TAB2 TSNARE1 UBE2W UMPS

Column: 41598_2023_30892_MOESM3_ESM.xlsx-GSE48350-Unnamed_1150
Caption: infection (Fig. 1a and Supplementary 1). Pathway Analysis of upregulated genes showed AGE-RAGE and p5**3**  Supplementary Information 3
Genes (10): HIRA INAFM1 JAGN1 LSM14A MAPRE1 NASP PPIA TBCB TTC21A YDJC

Column: 41598_2023_30892_MOESM3_ESM.xlsx-GSE48350-Unnamed_1151
Caption: infection (Fig. 1a and Supplementary 1). Pathway Analysis of upregulated genes showed AGE-RAGE and p5**3**  Supplementary Information 3
Genes (10): DDX19A DNAJC14 FAM131A GNAZ PHF19 POLR1F PRMT9 REXO4 UBE2S VRK1

Column: 41598_2023_30892_MOESM3_ESM.xlsx-GSE48350-Unnamed_1152
Caption: infection (Fig. 1a and Supplementary 1). Pathway Analysis of upregulated genes showed AGE-RAGE and p5**3**  Supplementary Information 3
Genes (10): ATP6V0C ATP6V0E2 DIABLO GNB2 ITGB1BP1 TAF8 TDRD3 TRAF7 VRK3 YWHAE

Column: 41598_2023_30892_MOESM3_ESM.xlsx-GSE48350-Unnamed_1153
Caption: infection (Fig. 1a and Supplementary 1). Pathway Analysis of upregulated genes showed AGE-RAGE and p5**3**  Supplementary Information 3
Genes (10): AZIN1 B4GALT7 GNB1 GSK3B HIGD1A RBM15B RBM42 SNRPA1 THNSL1 UBL4A

Column: 41598_2023_30892_MOESM3_ESM.xlsx-GSE48350-Unnamed_1154
Caption: infection (Fig. 1a and Supplementary 1). Pathway Analysis of upregulated genes showed AGE-RAGE and p5**3**  Supplementary Information 3
Genes (9): ARHGAP33 CACNA1G LMLN LUC7L2 NABP1 RANGRF RBM25 SHOC2 ZNF512

Column: 41598_2023_30892_MOESM3_ESM.xlsx-GSE48350-Unnamed_1155
Caption: infection (Fig. 1a and Supplementary 1). Pathway Analysis of upregulated genes showed AGE-RAGE and p5**3**  Supplementary Information 3
Genes (10): CHMP5 EIF4E2 GSK3A LCMT1 NR4A2 QRICH1 RAB11A RAB35 TMEM243 UBE2M

Column: 41598_2023_30892_MOESM3_ESM.xlsx-GSE48350-Unnamed_1156
Caption: infection (Fig. 1a and Supplementary 1). Pathway Analysis of upregulated genes showed AGE-RAGE and p5**3**  Supplementary Information 3
Genes (8): DDX49 MAVS ODF2L PGP RANBP2 RERE SFT2D2 TSLIG3B

Column: 41598_2023_30892_MOESM3_ESM.xlsx-GSE48350-Unnamed_1157
Caption: infection (Fig. 1a and Supplementary 1). Pathway Analysis of upregulated genes showed AGE-RAGE and p5**3**  Supplementary Information 3
Genes (10): AAGAB DDX3X DHRS7B DLG2 DPY30 GTF2A1 KBTBD2 POLDIP2 RANBP1 TAF5

Column: 41598_2023_30892_MOESM3_ESM.xlsx-GSE48350-Unnamed_1158
Caption: infection (Fig. 1a and Supplementary 1). Pathway Analysis of upregulated genes showed AGE-RAGE and p5**3**  Supplementary Information 3
Genes (9): APBA1 PHIP POLDIP3 QSER1 R3HDM1 RANBP6 SCYL3 TMEM222 TRIAP1

Column: 41598_2023_30892_MOESM3_ESM.xlsx-GSE48350-Unnamed_1159
Caption: infection (Fig. 1a and Supplementary 1). Pathway Analysis of upregulated genes showed AGE-RAGE and p5**3**  Supplementary Information 3
Genes (10): GTF2A2 HMGB1 MRFAP1 PRPF31 RBM45 SLC2A6 TCTA TM2D1 TMEM223 UBE2F

Column: 41598_2023_30892_MOESM3_ESM.xlsx-GSE48350-Unnamed_1160
Caption: infection (Fig. 1a and Supplementary 1). Pathway Analysis of upregulated genes showed AGE-RAGE and p5**3**  Supplementary Information 3
Genes (9): DDX41 H1-2 IFT38 MAN1A2 RPE SNRNP25 TOMM6 UBE2I USP11

Column: 41598_2023_30892_MOESM3_ESM.xlsx-GSE48350-Unnamed_1161
Caption: infection (Fig. 1a and Supplementary 1). Pathway Analysis of upregulated genes showed AGE-RAGE and p5**3**  Supplementary Information 3
Genes (10): CERT1 CHD2 CLPB GALNT11 GMPR2 KLF10 PDHA1 RB1CC1 RNF38 SREK1

Column: 41598_2023_30892_MOESM3_ESM.xlsx-GSE48350-Unnamed_1162
Caption: infection (Fig. 1a and Supplementary 1). Pathway Analysis of upregulated genes showed AGE-RAGE and p5**3**  Supplementary Information 3
Genes (10): CKAP2 DCAKD DNPH1 EFTUD2 ENO1 POMP RPL36A SNRPC TATDN2 UBE2C

Column: 41598_2023_30892_MOESM3_ESM.xlsx-GSE48350-Unnamed_1163
Caption: infection (Fig. 1a and Supplementary 1). Pathway Analysis of upregulated genes showed AGE-RAGE and p5**3**  Supplementary Information 3
Genes (10): CHCHD2 CRY2 DCAF6 MANBAL MRM1 SENP2 SNRPB TM2D3 TRAPPC12 UBE2Q1

Column: 41598_2023_30892_MOESM3_ESM.xlsx-GSE48350-Unnamed_1164
Caption: infection (Fig. 1a and Supplementary 1). Pathway Analysis of upregulated genes showed AGE-RAGE and p5**3**  Supplementary Information 3
Genes (10): ATP6V1B2 CKAP5 ENOX2 MYC RAB5C TIMM17A TMEM147 TMEM38A UBE2W USP19

Column: 41598_2023_30892_MOESM3_ESM.xlsx-GSE48350-Unnamed_1165
Caption: infection (Fig. 1a and Supplementary 1). Pathway Analysis of upregulated genes showed AGE-RAGE and p5**3**  Supplementary Information 3
Genes (9): CCDC25 FZR1 GNB1L LUC7L2 MPV17 NASP TUG1 U2AF1L4 UQCRFS1

Column: 41598_2023_30892_MOESM3_ESM.xlsx-GSE48350-Unnamed_1166
Caption: infection (Fig. 1a and Supplementary 1). Pathway Analysis of upregulated genes showed AGE-RAGE and p5**3**  Supplementary Information 3
Genes (10): EARS2 LZTFL1 MAN1B1 PHB1 POGZ RBBP4 RMND5B SLFN5 UBE2S VCPKMT

Column: 41598_2023_30892_MOESM3_ESM.xlsx-GSE48350-Unnamed_1167
Caption: infection (Fig. 1a and Supplementary 1). Pathway Analysis of upregulated genes showed AGE-RAGE and p5**3**  Supplementary Information 3
Genes (9): CMTR1 MED1 PACRGL PIP4P1 RAP1GDS1 SNRPB2 SRGAP1 UBE2T YWHAG

Column: 41598_2023_30892_MOESM3_ESM.xlsx-GSE48350-Unnamed_1168
Caption: infection (Fig. 1a and Supplementary 1). Pathway Analysis of upregulated genes showed AGE-RAGE and p5**3**  Supplementary Information 3
Genes (10): HGS NABP2 PDE6D PSPH RBM33 RNF6 TRAPPC1 TSPYL1 USP14 WASF1

Column: 41598_2023_30892_MOESM3_ESM.xlsx-GSE48350-Unnamed_1169
Caption: infection (Fig. 1a and Supplementary 1). Pathway Analysis of upregulated genes showed AGE-RAGE and p5**3**  Supplementary Information 3
Genes (9): BCKDHA FAM161B M6PR NABP1 NHLRC3 RNF7 TM2D2 ZNF184 ZNF500

Column: 41598_2023_30892_MOESM3_ESM.xlsx-GSE48350-Unnamed_1170
Caption: infection (Fig. 1a and Supplementary 1). Pathway Analysis of upregulated genes showed AGE-RAGE and p5**3**  Supplementary Information 3
Genes (10): BPTF DCAF11 NIFK P4HA1 PIH1D1 RBM14 RNF4 TBCCD1 TCF3 TOB2

Column: 41598_2023_30892_MOESM3_ESM.xlsx-GSE48350-Unnamed_1171
Caption: infection (Fig. 1a and Supplementary 1). Pathway Analysis of upregulated genes showed AGE-RAGE and p5**3**  Supplementary Information 3
Genes (10): APLP2 B3GAT3 CBX5 DNAL4 GLCE RAB5A RBM15 TMEM203 TOB1 UGGT2

Column: 41598_2023_30892_MOESM3_ESM.xlsx-GSE48350-Unnamed_1172
Caption: infection (Fig. 1a and Supplementary 1). Pathway Analysis of upregulated genes showed AGE-RAGE and p5**3**  Supplementary Information 3
Genes (10): ARID3B CBX4 GLRX3 POLR1G RERE RSL24D1 TFPT TRA2B TSC2 WASF2

Column: 41598_2023_30892_MOESM3_ESM.xlsx-GSE48350-Unnamed_1173
Caption: infection (Fig. 1a and Supplementary 1). Pathway Analysis of upregulated genes showed AGE-RAGE and p5**3**  Supplementary Information 3
Genes (10): DCAF13 DDX55 GDAP1 MKNK2 PDE6D PHTF2 PLEKHM3 RHBDD2 SARNP TRNT1

Column: 41598_2023_30892_MOESM3_ESM.xlsx-GSE48350-Unnamed_1174
Caption: infection (Fig. 1a and Supplementary 1). Pathway Analysis of upregulated genes showed AGE-RAGE and p5**3**  Supplementary Information 3
Genes (10): DDX56 DNAJC30 HP1BP3 LRIG1 RAD50 RHBDD1 RPL24 SCLY TRA2A WDR4

Column: 41598_2023_30892_MOESM3_ESM.xlsx-GSE48350-Unnamed_1175
Caption: infection (Fig. 1a and Supplementary 1). Pathway Analysis of upregulated genes showed AGE-RAGE and p5**3**  Supplementary Information 3
Genes (9): ABCF2 AP1G1 BRD10 CBX2 DDX54 PINX1 RAD51 SSBP1 YME1L1

Column: 41598_2023_30892_MOESM3_ESM.xlsx-GSE48350-Unnamed_1176
Caption: infection (Fig. 1a and Supplementary 1). Pathway Analysis of upregulated genes showed AGE-RAGE and p5**3**  Supplementary Information 3
Genes (10): ARFGEF2 CABIN1 CAPRIN2 DDX51 NHLRC2 PTCD3 RPL7L1 RUNDC1 WDR6 ZPR1

Column: 41598_2023_30892_MOESM3_ESM.xlsx-GSE48350-Unnamed_1177
Caption: infection (Fig. 1a and Supplementary 1). Pathway Analysis of upregulated genes showed AGE-RAGE and p5**3**  Supplementary Information 3
Genes (8): DUS3L PEX1 PFKM RFC5 SAE1 TIPRL TMEM222 WTAP

Column: 41598_2023_30892_MOESM3_ESM.xlsx-GSE48350-Unnamed_1178
Caption: infection (Fig. 1a and Supplementary 1). Pathway Analysis of upregulated genes showed AGE-RAGE and p5**3**  Supplementary Information 3
Genes (8): ARPC5L BAD MAN1A2 MASTL PRR11 RFC3 SCG3 WNT2B

Column: 41598_2023_30892_MOESM3_ESM.xlsx-GSE48350-Unnamed_1179
Caption: infection (Fig. 1a and Supplementary 1). Pathway Analysis of upregulated genes showed AGE-RAGE and p5**3**  Supplementary Information 3
Genes (9): CCNA2 CDADC1 GDE1 HNRNPU LRIF1 RASGEF1C RNF121 USP22 YBX2

Column: 41598_2023_30892_MOESM3_ESM.xlsx-GSE48350-Unnamed_1180
Caption: infection (Fig. 1a and Supplementary 1). Pathway Analysis of upregulated genes showed AGE-RAGE and p5**3**  Supplementary Information 3
Genes (9): ATP5MC1 DACT3 HNRNPR ISCU LCA5 OSER1 PEX7 PLEKHG2 PWP1

Column: 41598_2023_30892_MOESM3_ESM.xlsx-GSE48350-Unnamed_1181
Caption: infection (Fig. 1a and Supplementary 1). Pathway Analysis of upregulated genes showed AGE-RAGE and p5**3**  Supplementary Information 3
Genes (9): ADIPOR1 ARID3B GOLGA3 GPATCH3 HMGCS1 NOLC1 NSD2 SFPQ SIX5

Column: 41598_2023_30892_MOESM3_ESM.xlsx-GSE48350-Unnamed_1182
Caption: infection (Fig. 1a and Supplementary 1). Pathway Analysis of upregulated genes showed AGE-RAGE and p5**3**  Supplementary Information 3
Genes (8): CREB1 DCAKD DNAJC27 EPRS1 HAUS2 NAP1L4 SNAPC4 VPS26A

Column: 41598_2023_30892_MOESM3_ESM.xlsx-GSE48350-Unnamed_1183
Caption: infection (Fig. 1a and Supplementary 1). Pathway Analysis of upregulated genes showed AGE-RAGE and p5**3**  Supplementary Information 3
Genes (8): CASP2 FMNL3 NDUFS7 PHB2 PKM SPIDR TMEM127 UBAP2L

Column: 41598_2023_30892_MOESM3_ESM.xlsx-GSE48350-Unnamed_1184
Caption: infection (Fig. 1a and Supplementary 1). Pathway Analysis of upregulated genes showed AGE-RAGE and p5**3**  Supplementary Information 3
Genes (8): GLG1 GLS MACROH2A1 NDUFS6 PIK3IP1 POLR1B RER1 TRMT44

Column: 41598_2023_30892_MOESM3_ESM.xlsx-GSE48350-Unnamed_1185
Caption: infection (Fig. 1a and Supplementary 1). Pathway Analysis of upregulated genes showed AGE-RAGE and p5**3**  Supplementary Information 3
Genes (9): ABT1 CDK5RAP1 CRY2 H2AX NUP50 POLR1C SCLY SKA2 TMEM128

Column: 41598_2023_30892_MOESM3_ESM.xlsx-GSE48350-Unnamed_1186
Caption: infection (Fig. 1a and Supplementary 1). Pathway Analysis of upregulated genes showed AGE-RAGE and p5**3**  Supplementary Information 3
Genes (8): CCDC43 CEP95 H2AZ2 MAN1B1 NDUFS4 OTX1 PPP3R1 SP110

Column: 41598_2023_30892_MOESM3_ESM.xlsx-GSE48350-Unnamed_1187
Caption: infection (Fig. 1a and Supplementary 1). Pathway Analysis of upregulated genes showed AGE-RAGE and p5**3**  Supplementary Information 3
Genes (8): AZIN1 BROX DDX17 HAGH NDUFS3 NUFIP1 PRDX5 RUMY1

Column: 41598_2023_30892_MOESM3_ESM.xlsx-GSE48350-Unnamed_1188
Caption: infection (Fig. 1a and Supplementary 1). Pathway Analysis of upregulated genes showed AGE-RAGE and p5**3**  Supplementary Information 3
Genes (8): AGPAT5 EIPR1 LRATD2 MAP1S MRPS18C NDUFS1 NR4A2 RIC8B

Column: 41598_2023_30892_MOESM3_ESM.xlsx-GSE48350-Unnamed_1189
Caption: infection (Fig. 1a and Supplementary 1). Pathway Analysis of upregulated genes showed AGE-RAGE and p5**3**  Supplementary Information 3
Genes (8): DNAJC25-GNG10 GTPBP8 NAA38 NR4A3 OTUB2 PDE12 RAB1B VAC14

Column: 41598_2023_30892_MOESM3_ESM.xlsx-GSE48350-Unnamed_1190
Caption: infection (Fig. 1a and Supplementary 1). Pathway Analysis of upregulated genes showed AGE-RAGE and p5**3**  Supplementary Information 3
Genes (7): ARPC4-TTLL3 DDX28 GRWD1 GTPBP1 KDM3A RNF6 ZNF143

Column: 41598_2023_30892_MOESM3_ESM.xlsx-GSE48350-Unnamed_1191
Caption: infection (Fig. 1a and Supplementary 1). Pathway Analysis of upregulated genes showed AGE-RAGE and p5**3**  Supplementary Information 3
Genes (8): CDK19 DCTN5 GTPBP4 GUF1 HAUS8 PPP2R3C RNF7 SCYL3

Column: 41598_2023_30892_MOESM3_ESM.xlsx-GSE48350-Unnamed_1192
Caption: infection (Fig. 1a and Supplementary 1). Pathway Analysis of upregulated genes showed AGE-RAGE and p5**3**  Supplementary Information 3
Genes (8): AGPAT1 ATG12 AURKAIP1 DOCK4 MAPK1 PNO1 POLR2B RBM48

Column: 41598_2023_30892_MOESM3_ESM.xlsx-GSE48350-Unnamed_1193
Caption: infection (Fig. 1a and Supplementary 1). Pathway Analysis of upregulated genes showed AGE-RAGE and p5**3**  Supplementary Information 3
Genes (7): ADPRM GOSR1 POLB POLR2E PPOX TMEM161B TYSND1

Column: 41598_2023_30892_MOESM3_ESM.xlsx-GSE48350-Unnamed_1194
Caption: infection (Fig. 1a and Supplementary 1). Pathway Analysis of upregulated genes showed AGE-RAGE and p5**3**  Supplementary Information 3
Genes (8): DDX23 MAPK6 PRRC2C RAB28 RHNO1 RNF4 SENP5 TWF1

Column: 41598_2023_30892_MOESM3_ESM.xlsx-GSE48350-Unnamed_1195
Caption: infection (Fig. 1a and Supplementary 1). Pathway Analysis of upregulated genes showed AGE-RAGE and p5**3**  Supplementary Information 3
Genes (8): ADD1 BRAF LIMK2 PDE4A POLR2I RBM4B TRMT2A ZNF397

Column: 41598_2023_30892_MOESM3_ESM.xlsx-GSE48350-Unnamed_1196
Caption: infection (Fig. 1a and Supplementary 1). Pathway Analysis of upregulated genes showed AGE-RAGE and p5**3**  Supplementary Information 3
Genes (8): ADSS2 ANAPC13 GUSB PA2G4 PABPN1 PARL TDRKH TRMT2B

Column: 41598_2023_30892_MOESM3_ESM.xlsx-GSE48350-Unnamed_1197
Caption: infection (Fig. 1a and Supplementary 1). Pathway Analysis of upregulated genes showed AGE-RAGE and p5**3**  Supplementary Information 3
Genes (7): ATAD2B LRPAP1 NLK PGAP2 POLR2L PSTK TMEM205

Column: 41598_2023_30892_MOESM3_ESM.xlsx-GSE48350-Unnamed_1198
Caption: infection (Fig. 1a and Supplementary 1). Pathway Analysis of upregulated genes showed AGE-RAGE and p5**3**  Supplementary Information 3
Genes (7): ANAPC15 HMGCL IDH3G PRORP SMIM7 TSFM UXS1

Column: 41598_2023_30892_MOESM3_ESM.xlsx-GSE48350-Unnamed_1199
Caption: infection (Fig. 1a and Supplementary 1). Pathway Analysis of upregulated genes showed AGE-RAGE and p5**3**  Supplementary Information 3
Genes (8): ANAPC16 ATF7IP DGUOK FBXL19 NAA25 TMEM198 USP48 ZNF292

Column: 41598_2023_30892_MOESM3_ESM.xlsx-GSE48350-Unnamed_1200
Caption: infection (Fig. 1a and Supplementary 1). Pathway Analysis of upregulated genes showed AGE-RAGE and p5**3**  Supplementary Information 3
Genes (8): CEP152 CFAP20 DESI1 DPH2 FAHD1 FIBP LDHA TMEM97

Column: 41598_2023_30892_MOESM3_ESM.xlsx-GSE48350-Unnamed_1201
Caption: infection (Fig. 1a and Supplementary 1). Pathway Analysis of upregulated genes showed AGE-RAGE and p5**3**  Supplementary Information 3
Genes (8): DPH3 FBXL18 MDH1B NRBF2 PSMD9 TMED7-TICAM2 TRIP6 USP42

Column: 41598_2023_30892_MOESM3_ESM.xlsx-GSE48350-Unnamed_1202
Caption: infection (Fig. 1a and Supplementary 1). Pathway Analysis of upregulated genes showed AGE-RAGE and p5**3**  Supplementary Information 3
Genes (7): FBXL13 OGDH RBM39 RETREG2 SELENOI SENP2 VPS8

Column: 41598_2023_30892_MOESM3_ESM.xlsx-GSE48350-Unnamed_1203
Caption: infection (Fig. 1a and Supplementary 1). Pathway Analysis of upregulated genes showed AGE-RAGE and p5**3**  Supplementary Information 3
Genes (8): FBXL14 HNRNPR IRF2BP2 KNOP1 PSMD7 RAD17 SENP3 TAF15

Column: 41598_2023_30892_MOESM3_ESM.xlsx-GSE48350-Unnamed_1204
Caption: infection (Fig. 1a and Supplementary 1). Pathway Analysis of upregulated genes showed AGE-RAGE and p5**3**  Supplementary Information 3
Genes (8): CDK12 DDX19A GLS KTI12 PHC3 POLR3D PSMD3 U2SURP

Column: 41598_2023_30892_MOESM3_ESM.xlsx-GSE48350-Unnamed_1205
Caption: infection (Fig. 1a and Supplementary 1). Pathway Analysis of upregulated genes showed AGE-RAGE and p5**3**  Supplementary Information 3
Genes (8): CEP95 HNRNPM LUC7L2 MEF2A PARP14 PNKD POLR3K SERPINI1

Column: 41598_2023_30892_MOESM3_ESM.xlsx-GSE48350-Unnamed_1206
Caption: infection (Fig. 1a and Supplementary 1). Pathway Analysis of upregulated genes showed AGE-RAGE and p5**3**  Supplementary Information 3
Genes (6): CPEB3 CREBRF GNPTG PANK2 SETMAR TOGARAM1

Column: 41598_2023_30892_MOESM3_ESM.xlsx-GSE48350-Unnamed_1207
Caption: infection (Fig. 1a and Supplementary 1). Pathway Analysis of upregulated genes showed AGE-RAGE and p5**3**  Supplementary Information 3
Genes (8): DDX11 ELL HNRNPK PANK3 PIP4P1 TAF8 TMEM80 TRMT13

Column: 41598_2023_30892_MOESM3_ESM.xlsx-GSE48350-Unnamed_1208
Caption: infection (Fig. 1a and Supplementary 1). Pathway Analysis of upregulated genes showed AGE-RAGE and p5**3**  Supplementary Information 3
Genes (8): BAP1 CISD2 CLTC DDX10 EID1 HNRNPF QRICH1 USP14

Column: 41598_2023_30892_MOESM3_ESM.xlsx-GSE48350-Unnamed_1209
Caption: infection (Fig. 1a and Supplementary 1). Pathway Analysis of upregulated genes showed AGE-RAGE and p5**3**  Supplementary Information 3
Genes (8): ATR CLTB GTPBP2 HNRNPD POLDIP2 PPP2R1A RUFY2 TAF6

Column: 41598_2023_30892_MOESM3_ESM.xlsx-GSE48350-Unnamed_1210
Caption: infection (Fig. 1a and Supplementary 1). Pathway Analysis of upregulated genes showed AGE-RAGE and p5**3**  Supplementary Information 3
Genes (8): DENR GTPBP1 INVS LETMD1 NAA16 PPT1 SRP54 USP11

Column: 41598_2023_30892_MOESM3_ESM.xlsx-GSE48350-Unnamed_1211
Caption: infection (Fig. 1a and Supplementary 1). Pathway Analysis of upregulated genes showed AGE-RAGE and p5**3**  Supplementary Information 3
Genes (8): CYB561D1 FEN1 GTPBP4 METTL1 MMS19 NAA15 WIZ ZNF276

Column: 41598_2023_30892_MOESM3_ESM.xlsx-GSE48350-Unnamed_1212
Caption: infection (Fig. 1a and Supplementary 1). Pathway Analysis of upregulated genes showed AGE-RAGE and p5**3**  Supplementary Information 3
Genes (8): FASTKD3 HNRNPC METTL3 PFAS TAF5 TOB2 ZC2HC1A ZNF274

Column: 41598_2023_30892_MOESM3_ESM.xlsx-GSE48350-Unnamed_1213
Caption: infection (Fig. 1a and Supplementary 1). Pathway Analysis of upregulated genes showed AGE-RAGE and p5**3**  Supplementary Information 3
Genes (7): DSTYK FARSA MAPK8IP3 R3HDM1 TOB1 TSLIG1 ZNF397

Column: 41598_2023_30892_MOESM3_ESM.xlsx-GSE48350-Unnamed_1214
Caption: infection (Fig. 1a and Supplementary 1). Pathway Analysis of upregulated genes showed AGE-RAGE and p5**3**  Supplementary Information 3
Genes (6): ANAPC15 IWS1 MRPL17 POR RSPRY1 TAF3

Column: 41598_2023_30892_MOESM3_ESM.xlsx-GSE48350-Unnamed_1215
Caption: infection (Fig. 1a and Supplementary 1). Pathway Analysis of upregulated genes showed AGE-RAGE and p5**3**  Supplementary Information 3
Genes (8): ANAPC11 ARPC1A COPS7A PRMT6 RAN TMSB4X U2AF1L4 ZW10

Column: 41598_2023_30892_MOESM3_ESM.xlsx-GSE48350-Unnamed_1216
Caption: infection (Fig. 1a and Supplementary 1). Pathway Analysis of upregulated genes showed AGE-RAGE and p5**3**  Supplementary Information 3
Genes (8): ENSA LDHB MRPL15 PRMT7 SIK3 TFPT WASHC4 ZNF175

Column: 41598_2023_30892_MOESM3_ESM.xlsx-GSE48350-Unnamed_1217
Caption: infection (Fig. 1a and Supplementary 1). Pathway Analysis of upregulated genes showed AGE-RAGE and p5**3**  Supplementary Information 3
Genes (7): ANXA6 CLPB HMOX2 MRPL12 PDE6D SUCLG1 UCHL5

Column: 41598_2023_30892_MOESM3_ESM.xlsx-GSE48350-Unnamed_1218
Caption: infection (Fig. 1a and Supplementary 1). Pathway Analysis of upregulated genes showed AGE-RAGE and p5**3**  Supplementary Information 3
Genes (7): ABCF2 AP3S1 ATP6V0D1 HSD11B2 MAML1 RAD51D SELENOI

Column: 41598_2023_30892_MOESM3_ESM.xlsx-GSE48350-Unnamed_1219
Caption: infection (Fig. 1a and Supplementary 1). Pathway Analysis of upregulated genes showed AGE-RAGE and p5**3**  Supplementary Information 3
Genes (8): CEMP1 CLASP2 COQ10B DCAF8 DCUN1D5 GRPEL1 NFATC3 NME7

Column: 41598_2023_30892_MOESM3_ESM.xlsx-GSE48350-Unnamed_1220
Caption: infection (Fig. 1a and Supplementary 1). Pathway Analysis of upregulated genes showed AGE-RAGE and p5**3**  Supplementary Information 3
Genes (8): DCUN1D3 FIGNL1 NCOR1 NR1D2 PTCD2 SP100 TPGS1 ZC3H10

Column: 41598_2023_30892_MOESM3_ESM.xlsx-GSE48350-Unnamed_1221
Caption: infection (Fig. 1a and Supplementary 1). Pathway Analysis of upregulated genes showed AGE-RAGE and p5**3**  Supplementary Information 3
Genes (8): DCAF6 HEATR5A MYL12A PHC3 PUSL1 TCF12 UQCR11 ZNF184

Column: 41598_2023_30892_MOESM3_ESM.xlsx-GSE48350-Unnamed_1222
Caption: infection (Fig. 1a and Supplementary 1). Pathway Analysis of upregulated genes showed AGE-RAGE and p5**3**  Supplementary Information 3
Genes (7): ABCA3 KIAA0753 MYL12B NBAS NFATC4 PHOSPHO2-KLHL23 TPGS2

Column: 41598_2023_30892_MOESM3_ESM.xlsx-GSE48350-Unnamed_1223
Caption: infection (Fig. 1a and Supplementary 1). Pathway Analysis of upregulated genes showed AGE-RAGE and p5**3**  Supplementary Information 3
Genes (8): APOLD1 GPR176 HNRNPM NAP1L5 RNF167 SHOC2 TMA7 ZRANB3

Column: 41598_2023_30892_MOESM3_ESM.xlsx-GSE48350-Unnamed_1224
Caption: infection (Fig. 1a and Supplementary 1). Pathway Analysis of upregulated genes showed AGE-RAGE and p5**3**  Supplementary Information 3
Genes (8): HNRNPK LCMT1 LSG1 MRPL27 PIKFYVE RNF114 SETDB2 ZNF346

Column: 41598_2023_30892_MOESM3_ESM.xlsx-GSE48350-Unnamed_1225
Caption: infection (Fig. 1a and Supplementary 1). Pathway Analysis of upregulated genes showed AGE-RAGE and p5**3**  Supplementary Information 3
Genes (5): HNRNPF RANBP1 XPNPEP1 YTHDF2 ZXDC

Column: 41598_2023_30892_MOESM3_ESM.xlsx-GSE48350-Unnamed_1226
Caption: infection (Fig. 1a and Supplementary 1). Pathway Analysis of upregulated genes showed AGE-RAGE and p5**3**  Supplementary Information 3
Genes (8): AP3D1 MRPL24 PIP4K2B PPT1 RNF169 RNPS1 XPNPEP3 YTHDF3

Column: 41598_2023_30892_MOESM3_ESM.xlsx-GSE48350-Unnamed_1227
Caption: infection (Fig. 1a and Supplementary 1). Pathway Analysis of upregulated genes showed AGE-RAGE and p5**3**  Supplementary Information 3
Genes (8): CD320 CSNK1A1 DUS4L MICOS10-NBL1 MMS19 MRPL21 PRPF31 SCLY

Column: 41598_2023_30892_MOESM3_ESM.xlsx-GSE48350-Unnamed_1228
Caption: infection (Fig. 1a and Supplementary 1). Pathway Analysis of upregulated genes showed AGE-RAGE and p5**3**  Supplementary Information 3
Genes (8): CCDC90B EARS2 GLYCTK HNRNPC MRPL30 SLC44A1 SSBP1 TOMM5

Column: 41598_2023_30892_MOESM3_ESM.xlsx-GSE48350-Unnamed_1229
Caption: infection (Fig. 1a and Supplementary 1). Pathway Analysis of upregulated genes showed AGE-RAGE and p5**3**  Supplementary Information 3
Genes (7): AVL9 CITED2 GSS MED1 PDE7A SF3B4 TOMM6

Column: 41598_2023_30892_MOESM3_ESM.xlsx-GSE48350-Unnamed_1230
Caption: infection (Fig. 1a and Supplementary 1). Pathway Analysis of upregulated genes showed AGE-RAGE and p5**3**  Supplementary Information 3
Genes (8): ABCE1 CEP89 EZH1 GOLT1B SF3B5 TUBB4B UNC13A ZFAND2A

Column: 41598_2023_30892_MOESM3_ESM.xlsx-GSE48350-Unnamed_1231
Caption: infection (Fig. 1a and Supplementary 1). Pathway Analysis of upregulated genes showed AGE-RAGE and p5**3**  Supplementary Information 3
Genes (7): CYP20A1 GMEB1 LIMD1 MED4 TOMM22 ZNF594 ZPR1

Column: 41598_2023_30892_MOESM3_ESM.xlsx-GSE48350-Unnamed_1232
Caption: infection (Fig. 1a and Supplementary 1). Pathway Analysis of upregulated genes showed AGE-RAGE and p5**3**  Supplementary Information 3
Genes (7): EFTUD2 MED6 MRPL39 PHF1 SPPL3 TMEM39A ZNF593

Column: 41598_2023_30892_MOESM3_ESM.xlsx-GSE48350-Unnamed_1233
Caption: infection (Fig. 1a and Supplementary 1). Pathway Analysis of upregulated genes showed AGE-RAGE and p5**3**  Supplementary Information 3
Genes (7): AIFM1 CHCHD5 NISCH PHLPP1 PIGZ XPO1 ZNF335

Column: 41598_2023_30892_MOESM3_ESM.xlsx-GSE48350-Unnamed_1234
Caption: infection (Fig. 1a and Supplementary 1). Pathway Analysis of upregulated genes showed AGE-RAGE and p5**3**  Supplementary Information 3
Genes (7): ANKRD13C CHCHD2 CHMP1B DNAAF11 DYNC1LI1 RPL10 TCTN3

Column: 41598_2023_30892_MOESM3_ESM.xlsx-GSE48350-Unnamed_1235
Caption: infection (Fig. 1a and Supplementary 1). Pathway Analysis of upregulated genes showed AGE-RAGE and p5**3**  Supplementary Information 3
Genes (7): CHMP1A DYNC1LI2 EFCAB7 POGZ SYAP1 TIMM13 ZNF280B

Column: 41598_2023_30892_MOESM3_ESM.xlsx-GSE48350-Unnamed_1236
Caption: infection (Fig. 1a and Supplementary 1). Pathway Analysis of upregulated genes showed AGE-RAGE and p5**3**  Supplementary Information 3
Genes (7): GABPA LETM2 RPL10A SARNP TCTN2 TM9SF4 TSC2

Column: 41598_2023_30892_MOESM3_ESM.xlsx-GSE48350-Unnamed_1237
Caption: infection (Fig. 1a and Supplementary 1). Pathway Analysis of upregulated genes showed AGE-RAGE and p5**3**  Supplementary Information 3
Genes (7): C1QTNF6 CLPP FAM216A MRPL40 PSENEN RPL15 TRNT1

Column: 41598_2023_30892_MOESM3_ESM.xlsx-GSE48350-Unnamed_1238
Caption: infection (Fig. 1a and Supplementary 1). Pathway Analysis of upregulated genes showed AGE-RAGE and p5**3**  Supplementary Information 3
Genes (7): HNRNPH1 KCTD5 NKRF PLPBP RPL18 RPL24 ZNF367

Column: 41598_2023_30892_MOESM3_ESM.xlsx-GSE48350-Unnamed_1239
Caption: infection (Fig. 1a and Supplementary 1). Pathway Analysis of upregulated genes showed AGE-RAGE and p5**3**  Supplementary Information 3
Genes (7): CEP68 DPM1 HNRNPH3 SF3B1 SH3BGRL3 SLC39A9 YME1L1

Column: 41598_2023_30892_MOESM3_ESM.xlsx-GSE48350-Unnamed_1240
Caption: infection (Fig. 1a and Supplementary 1). Pathway Analysis of upregulated genes showed AGE-RAGE and p5**3**  Supplementary Information 3
Genes (7): CTBS DPM2 ELMOD2 MPC2 NHLRC2 SF3A3 ZNF3

Column: 41598_2023_30892_MOESM3_ESM.xlsx-GSE48350-Unnamed_1241
Caption: infection (Fig. 1a and Supplementary 1). Pathway Analysis of upregulated genes showed AGE-RAGE and p5**3**  Supplementary Information 3
Genes (6): AMN1 DFFA PRR11 RPL7L1 SF3A1 TERF1

Column: 41598_2023_30892_MOESM3_ESM.xlsx-GSE48350-Unnamed_1242
Caption: infection (Fig. 1a and Supplementary 1). Pathway Analysis of upregulated genes showed AGE-RAGE and p5**3**  Supplementary Information 3
Genes (6): BRF2 CCSAP HIRA PAPOLA RNF121 TIPRL

Column: 41598_2023_30892_MOESM3_ESM.xlsx-GSE48350-Unnamed_1243
Caption: infection (Fig. 1a and Supplementary 1). Pathway Analysis of upregulated genes showed AGE-RAGE and p5**3**  Supplementary Information 3
Genes (6): COQ10B LRIF1 POLR1F RPN1 TLNRD1 ZNF326

Column: 41598_2023_30892_MOESM3_ESM.xlsx-GSE48350-Unnamed_1244
Caption: infection (Fig. 1a and Supplementary 1). Pathway Analysis of upregulated genes showed AGE-RAGE and p5**3**  Supplementary Information 3
Genes (6): ANKRD13A GPBP1L1 GTF2H1 PSMA5 STAM2 TAF6L

Column: 41598_2023_30892_MOESM3_ESM.xlsx-GSE48350-Unnamed_1245
Caption: infection (Fig. 1a and Supplementary 1). Pathway Analysis of upregulated genes showed AGE-RAGE and p5**3**  Supplementary Information 3
Genes (7): GRN ISCU KANSL1L MZT2A NOLC1 RARS2 TTC9C

Column: 41598_2023_30892_MOESM3_ESM.xlsx-GSE48350-Unnamed_1246
Caption: infection (Fig. 1a and Supplementary 1). Pathway Analysis of upregulated genes showed AGE-RAGE and p5**3**  Supplementary Information 3
Genes (7): GTF2H3 MBLAC1 METTL9 RAB2A SLAIN2 STK4 TIMM9

Column: 41598_2023_30892_MOESM3_ESM.xlsx-GSE48350-Unnamed_1247
Caption: infection (Fig. 1a and Supplementary 1). Pathway Analysis of upregulated genes showed AGE-RAGE and p5**3**  Supplementary Information 3
Genes (6): ATOSB CSNK1G3 GARIN5A MBLAC2 MINDY3 PALS1

Column: 41598_2023_30892_MOESM3_ESM.xlsx-GSE48350-Unnamed_1248
Caption: infection (Fig. 1a and Supplementary 1). Pathway Analysis of upregulated genes showed AGE-RAGE and p5**3**  Supplementary Information 3
Genes (7): ADAT2 APOLD1 DPP8 HIF1A MRPL51 RAB11A THNSL1
